Paper: PMC8956392
Source: Rummagene, which extracts columns of genes from supplementary tables. Genes are given as human symbols even where the study used another organism, and not in the table's order.

Column: CDTP2022-9966306.nxml--Gene
Caption: relative gene expression was calculated using the 2-ΔΔCt method. All primers are listed in **Table 1**  Primer sequences for RT-qPCRmiR-206U6HACD3MMDSLC44A1PAX7CDK14CPED1SMIM14GJA1TAGLN2TNKS2GAPDH
Genes (11): GJA1 SMIM14 SLC44A1 TAGLN2 TNKS2 PAX7 GAPDH MMD CPED1 CDK14 HACD3
